Gene lists read by software from the paper's tables and supplementary files (Rummagene). Names were converted to human gene symbols, whatever the organism studied; row order is not kept.

Genes (37): EGFR CDKL2 LAPTM4A IGFBP5 CD164 TENT5C ADRB2 RGS16 OLFML2B FRZB NCAM1 GULP1 SNX3 VGF UQCRB PBXIP1 MAGEE2 SNAP23 GAN PIK3R3 H4C2 SPAG8 ID3 PCDH1 IL11RA NEFL HSPA4 BDNF ANTXR1 TNFRSF19 PDGFRA SLC38A1 AATF B4GALT1 PPP1R1B STXBP5 IQGAP3
Column: v1.xml-Table_1-Gene_symbol

Genes (17): AK5 DPP10 SH3GL2 TPD52 TNR LRRTM4 SORBS2 NPNT SCN1A KRT222 CABP1 CHGB ZBTB7C KCNK2 SLC4A10 HSPA12A TFRC
Column: v1.xml-Table_2-Gene_symbol

Paper: PMC9410763
